Source: Rummagene, which extracts columns of genes from supplementary tables. Genes are given as human symbols even where the study used another organism, and not in the table's order.

Genes (850): BARX2 DHX36 GHITM ENHO MKS1 STEAP3 H2AC25 RPP14 NADSYN1 CDCA7L CYS1 MSL3 HTR2C CSTF2 SLC1A2 NCOA5 GK2 MED12L CRHR1 RYR3 MYLIP FH PAK4 ZNF778 BCAR3 ZHX2 C2CD4B CHRNA7 QSOX2 PDE5A FAM78A EMX2 LMAN1 MGST1 ADRA1D COL4A3 WNT5A OR2L8 ZBTB16 OTOS CBX6 TTLL6 LYPD6B PCDH20 ZC3H11D HTATSF1 TMED9 DPYSL5 SLC18A2 KCNG1 SENP7 JPH3 SIX1 XAB2 MYO10 L3MBTL4 WDR48 CBLL1 KYAT3 ROBO2 HOXC9 ARL6 PIGM F3 SYCP1 SLC39A3 CRLF1 NRK FBXO7 DMRT3 BCL11A RSPO3 NETO1 TTC4 PRPF18 NEFH CCRL2 KLRG2 GPX8 UMPS HSF4 RGS6 ARF1 CCSAP CDK2AP2 INSYN1 TMEM65 KLHL9 TBX20 LHX1 TMEM109 PSMD8 KCNK13 ERBB4 SPSB4 SCML2 LZTFL1 MMP23B TTLL10 VWA3B DAD1 EPHA4 TMOD2 PTCHD3 LHX2 CSNK2A2 EPHB6 GNAS CCDC93 DOK2 OVOL1 FIBCD1 FOXC1 TMEM59L ATG9B TAF15 AMIGO2 CELF5 GNAL SMARCA2 GSC TCF15 CFAP57 ELANE MED31 RBMX2 EPB41L1 FBN3 NPBWR2 NRIP3 SLC8A1 ISOC1 RBM41 SMARCAL1 TMEM106B PARD6A CMIP ERC2 SRPRB EGR3 BLCAP ADAMTS1 SCN3B RAB12 TBX3 PDE9A NME9 GALNT9 RPL29 P2RY12 WNT11 NAP1L3 CHCHD7 ERICH1 TTK SMURF1 N4BP3 DBX2 CMTR2 NR3C2 ZBTB18 DYRK3 MDFIC SAMD4B EFR3B PRPF19 ARHGEF7 POU3F3 ANKRD45 FNDC9 SHE TMEM163 TDRD1 ELP3 KRTAP10-4 ATP2A3 UBE2Q1 NTF3 PRDM12 VGLL2 SGO2 VPS50 ZFAND1 LEF1 NRGN RPL18A SBSPON TRRAP MATK ASCL2 SFRP5 CACNA1B S1PR3 ANOS1 HOXC5 MAGI2 STK33 GARIN5A RALGPS1 PRKAG2 RGS20 ADAMTS18 GIPC2 FGF4 GAL NOL4 RTKN2 PNMA3 MSX2 USP44 NAF1 FBXO21 MED7 RIMBP3B ZFHX3 TBX21 ZBTB33 YBX3 PDZD8 BOLL PTCHD1 SRFBP1 COL12A1 PLXDC2 ELAVL2 SERPINB8 PPP1R12C PDX1 APOBR TBR1 GINS3 WNT10B FNDC1 ADAP1 SLC48A1 ZNF718 SPOCK1 MAPKAPK3 GPATCH2L FYCO1 SEMA7A GSG1L WNT4 KCNH1 CLDN23 SIX6 KRTAP10-10 RBM19 CR1 TFCP2L1 MPP1 C8orf33 PPCS VPS26A FZD8 REEP1 BRPF1 NKX2-8 OVOL2 AKAP3 ZBED4 NDUFA5 STT3B ADAMTS8 SLX9 AARS2 BHLHE41 OTULINL PAX6 KIF23 PSD2 GRIN1 PHETA1 LRRC26 XPO7 RDH13 NAE1 CUX1 FAM133A PITPNM3 VAV3 EIF3F CTNNBL1 MB21D2 P2RY13 DRD5 CELF3 IRX2 PODXL RAD21 OR2L13 KIF1A KRTAP10-5 ZNG1B NEFL TMPRSS11F EMC10 KLF14 MYF5 SYT16 COBLL1 SKOR1 DNAL4 PRDM1 MAF FASTKD2 ACD MRPL3 ZFP1 RBP4 TRAF6 PLAG1 PAK1 ING3 SPDL1 SLC6A11 NPAS4 NEDD1 PCP2 LRP1B NPPC ADRA2B ADA ASIC3 ADAR RASSF6 SLC2A4 DACT2 MINDY3 PDLIM1 MORN5 ADGRL2 CPLX1 REV1 SSPN NAP1L2 FSTL4 FGF22 DOK6 KIF21B SCN8A ZNF202 ST6GAL2 FAM174B B4GALNT3 KRTAP12-2 DSCAML1 PADI2 ANKS1B HES5 SRP68 KCNB2 ITGA9 SLC25A23 DNAJC24 MTAP CBLN4 TMEM266 GALNT17 DIO3 UTP20 HOXA9 PDE10A ITGB2 KLHL20 HIPK1 ADIRF B3GNT2 BUB3 CNTN4 ABHD4 FUBP3 PITRM1 SLC7A8 SPAG6 SNAI2 HOXA13 ANK1 EIF4E3 DLC1 EXD1 ZNF593 TSEN2 CRBN KLHL32 PTF1A EDARADD GLB1L2 RLIG1 APBB1 YPEL1 WDR86 TEKTL1 CCND2 MRPS33 ARMC8 KRTAP10-8 ROR2 GABBR2 CYFIP2 GPR171 OR5A1 TAL1 OR10AG1 JAZF1 MPHOSPH6 HOXA5 MEN1 ADD2 PTGER3 ANKH MAP3K5 DMTF1 NFATC1 CELF2 CBX4 MAP2K4 PARS2 PCSK2 ADAMTS17 CD38 ANGPTL2 SLC22A3 ZNF287 HOXC6 IGBP1 RPS12 HSD17B10 LBX1 ILDR2 MMP24 NEGR1 NAPA EBNA1BP2 MT3 GDPD5 PPP1R1A ERCC4 IBA57 SUPT20H ARF3 SLC35A1 C1QL2 ZBTB4 NSUN7 CHN1 FOXR2 FNDC5 RALGAPB ALKAL1 BTRC TDRD6 SLC6A1 TCERG1L CASZ1 ARX FAM131C EXOC7 AATF TMEM260 RBM46 VAC14 TPH2 CXCR6 LEPR FKBP1A RAB3C PRPS2 TRERF1 RSPO4 ABR KCNH3 PKP2 RHBDL3 PRR18 CDK8 PSMD3 TSPAN12 DEGS2 ARHGEF17 KRTAP10-9 TMEM38B NECTIN1 NECAP1 DCAF5 CHMP1B TASOR BMS1 PITPNM1 BCL2L11 ESAM GRB2 CA2 PTPRF TAF1C SORCS3 TTC22 VPS13A FAM91A1 CDH7 MKX FYRD1 NKAIN4 BRD3 NDUFA8 TTLL12 DUSP23 PLPP2 VAT1L TCF7 GSTP1 GRIA3 KMO ARPP21 RBM17 MYCN AP2B1 HAS1 NCOA6 EIF3C PRKCH MPPED2 BIN1 ERO1B CALML5 CPLX2 TERT PRDM4 IRS4 ABCB8 OGDHL HRH3 ATP6V1G1 SLC6A18 RHOC KRTAP10-3 LRRTM1 CEP162 BHLHE23 GNA14 B3GAT1 ALG14 EMC2 ZDHHC2 IFT27 FOXA3 ARID3C TGFA LMX1B IL17REL KCNS2 PSMB2 ACCS IFTAP KCNK5 SLC35D3 MSI1 ZMYM1 GATA3 PDGFB SLITRK5 RFX2 LZTR1 TM9SF4 MED30 PPARG C1orf159 LSM14B MECR DNAAF1 FAM20C ABCC5 GJB6 DSC2 CAMSAP3 SCUBE1 ZDHHC7 TRIM36 FOXL1 ALKBH3 RTCB DNAH7 DDX52 TRADD CAPZA2 CCDC66 SUSD4 BBC3 COL4A4 HOXB9 CCDC85A TRNP1 C16orf89 DLX3 NFKB2 PPDPF DLL3 ERG CDH4 RALYL GRID1 EEF1A2 KCNC1 HAND1 JAKMIP1 CCBE1 PPFIA2 PKP1 MYF6 TBX2 PCDH10 ECEL1 SEC62 KRTAP10-7 UBXN11 INSRR ZNF800 MMP25 TMTC2 LYSMD2 ZACN SHQ1 MAPRE3 UNC5A HOXA6 IDS TMCO4 ZMYND12 OCLN ST8SIA4 POGK THBD SACK1H PROKR1 KRTAP10-6 KCNA3 TDRD10 PINK1 CHMP2B NNAT MDGA1 MED6 FBXL7 IKZF2 LTO1 KRTAP10-1 DCDC1 SLC6A3 CNGA4 MTR HEPACAM2 MICU3 ZNF250 KCNA4 PTPRU MAD2L2 BET1 KRTAP10-2 ACHE LINGO1 GMFG TSLIG3B MAGI1 KCTD8 ERICH5 PGRMC1 MEX3B GNL2 PRKCZ FBL C1orf74 EBAG9 NPC1 INSIG2 GLT1D1 NLE1 KCNA7 KRTAP12-1 ITGA8 KRTAP12-3 KCTD15 PES1 ABHD16B PCSK5 TMED3 CTNND2 RBPMS MAGED4B VEGFC ZNF618 ATXN7L2 PRRG3 PRDM13 FITM2 CLDN7 CLN3 KCNV1 HMGN5 STXBP2 THOC3 CADPS2 EGFL7 HPCA SLC30A10 HHAT PARD3 MYLK UNC45B NFATC4 HOXC4 ZNF133 PRRX2 PPP5C TEAD3 SKIDA1 COCH RTL5 TAMM41 ESS2 CRB3 KRTAP10-12 GATA5 RPL38 GJC1 SLC4A11 TENT5C PTPN21 UROC1 WNT9A FOSB CXXC1 LSR DPYSL4 METTL22 TBPL1 CLIC5 L3MBTL2 BEND5 MYO1D ELOB YKT6 PLRG1 NIPSNAP3A SCN5A FEM1A KRTAP12-4 EN2 SOX17 PDCD5 SLC17A7 BMAL1 SEL1L ZNF703 IGFBP5 TPD52L2 AIFM3 TCEAL8 SYMPK ID2 CDH3 RASL10A STK35 ADCY5 ALDH1L1 KRTAP10-11 SELENOK GPR87 COG2 SUCO SLC7A10 CCDC14 GGA1 KIF19 TSR3 TMCC3 FOXF1 TUT7 CHRNA4 MUL1 GLO1 SLC24A3 FDXR WNT7B ROBO3 MBIP RASGRP4 ELN CUX2 PCDHB7 CHST1 LRFN5 HSDL1 OR6C74 LEPROT GALNT14 GDF10 GALR2 KCNA6 MMP26 ZNF385D NT5C1A CEBPA VWC2 ABCG1 GADD45G MTMR6 THOP1 GNAI3 EFNB1 HAPLN1 BMI1 COX7C KITLG FOXP3 NR2E1 POU2F3 CIMAP2 CYP51A1 GRHL3 ZNF223 CNEP1R1 CISH SOX7 PEX10 LAMC3 RNF148 LRRC61 SORCS2 ATP8B2 CACNA2D2 RASGEF1A NDUFA9 UBR2 HSPA13 FZD7 KBTBD8 PRDM2 CEBPE MAST4 ALG1 HS3ST6 ITGB4 KCNMB4 KLF8 PANX2 BCAS2 GALNT6 ARL14EP P2RY14 RPS6KA1
Column: 12864_2014_6396_MOESM37_ESM.xls-promoters_and_genes-symbol
Caption: details in a single promoter. Detailed lists are presented in Additional files 35, 36, **37**  Additional file 37: List of bivalent promoters and associated genes (H3K4me3+/H3K27me3+) in B25 cells. (XLS 124 KB)

Genes (780): OCM2 HID1 SLBP ITM2C OR52M1 FBN3 SYT1 PTGES3 KRT15 DBH SLCO1B1 TRO ZNF512B MAGED1 TIMP4 LDLRAD1 APOL5 LILRA4 OR5A1 OR2T10 SPAG5 RANBP6 DLC1 OR5B12 CYP2U1 TSLIG3A NPHS2 OR6B1 RIN1 OR6T1 PLK3 TPK1 ITPRIPL2 BACE2 MORF4L2 PRSS21 VBP1 ACSS3 PGK1 LPA MSR1 CCL24 ELF3 DNM2 UNC5CL LSR CDKN2A CERS3 OR7C2 OR9I1 KRTAP10-6 STMN4 OPN3 KATNIP STEEP1 HINT2 ZXDB AXDND1 TM7SF2 SH3RF2 CFH ANXA9 CLEC17A SPAG11B FAAH PCDHGA10 XKR7 OSMR GPBAR1 XIAP RBFOX1 TACC2 CABP1 ESPNL ZC3H8 SLC18B1 OR3A2 GDPD5 CDH23 ALDH6A1 KCNQ2 KIF4A RORC TSC22D3 DEFB1 CNDP2 OR14A16 REV3L FMO3 EIF2S3 SLC19A3 CD79A CEP164 ODF2L CDA WDR72 CFAP299 PCSK1N SNAI3 KLHL31 FCN2 CD300LF SOCS6 BGN CFAP61 IL17RC HBD KRTAP10-1 OR6N2 MAD2L1 IZUMO2 AMY2B TMEM47 GHRHR FXYD4 C10orf71 CDHR1 BDKRB1 MCAM IL4 GNAS RIPK3 RHBDF2 OR56A1 TSPAN18 SP1 GPRIN2 ITIH5 RASGRP3 CENPI OGG1 UGT1A3 SNX14 STOX2 OR2T29 XAGE5 SNTA1 TPD52L2 RPL38 SUSD3 TMPRSS4 MAS1L SORBS2 MIDEAS SLC38A10 RNF31 ADAMTS18 NARS1 OR10H5 CMTM5 OR51E1 DCSTAMP IL9 MYO7B PKNOX1 EMC4 PAGE3 MCHR2 RELT ORM2 GPR34 OR8A1 CPAMD8 AMY2A CD1C RIN3 TMEM9 LRRC18 DDX3X ANO1 PWWP2B NOP53 TEX13B RNASE1 FA2H MS4A2 NLRP5 TRAPPC8 L3MBTL4 NEDD4 KRTAP8-1 RELA TMEM14A RTL5 RPL7L1 TREH LACRT TSPAN10 DEFB107A TRMT10A CD209 NRXN1 TAS1R3 EXOG CSF2RB GCDH TRIM63 OR51G1 RUBCNL ARAF APOL6 CHRNA7 TAS2R60 CDK18 KRTDAP PTCHD4 HAUS7 MS4A1 IRF2BP2 SPX SLC25A22 GAS2L2 HDAC5 TMEM67 CLCN4 PLAG1 CYP4F22 ATG2A SHANK2 MCHR1 RTL8A RNASE2 GADL1 SGIP1 GOLGA7B CRTAC1 ZRANB3 TRMT112 GANC CFAP107 DEFA1 GPATCH3 PHRF1 GHRH MYBPHL LAMC3 OR9Q1 CLEC9A ZER1 FLT4 IFNG AP3B2 SORBS3 MSTO1 SCGB3A1 OXGR1 CA2 CEP170B RFX1 TIAL1 RPL7A TESK1 ITPR3 KIAA1755 TMEM270 IL33R OR51F2 PPHLN1 FBXO6 SLC6A1 NLGN4X OR10S1 FRK FPR1 ICE2 SLC11A1 ZCRB1 PPP3R2 KLK9 HAVCR1 IL4I1 PEBP1 FOXN3 FUT5 KHK N4BP3 NFAM1 PIK3R2 MTR IDO1 NOSTRIN OBSCN UBE3A SPATC1L OR6M1 OLFML1 UGT1A5 CNKSR3 OR10AD1 NKX6-3 ZZZ3 SGCB TNFSF11 LILRA1 GNA11 IPO5 NHP2 ASB12 SLC4A1 KLF1 ZC3H7A SLC22A14 CPNE2 LIN52 OR1B1 LELP1 SCCPDH EMC9 ARVCF KREMEN2 PSMB10 PDCL GPC5 LRRC75B GOLPH3 CDH18 OR51T1 DEFB136 PEX11A GABRQ CCNDBP1 MAFK GRIPAP1 TPM2 GALNT6 CSPP1 FRMD4A HMGN4 NCR2 PLEKHB2 RTN4R THEM4 DGKQ OR2A12 CYB561 CD6 LMNB1 OR51I1 BFSP1 PCMTD1 OR5D18 PNLIPRP3 FFAR3 TMEM132A NLRP14 FCN1 LGI1 OR4B1 FCRL1 MS4A7 F2RL3 UBE2D3 OR7G1 STAT6 ALKBH8 DRD4 MLKL CRY2 ZMPSTE24 EPX TPP1 GK MAGEC3 SZRD1 SPAG8 TAS2R38 PDK1 OR3A1 PATE1 ACE2 OR1L1 ZNF780A CCDC9B OR52K2 CNTN4 GRK2 OR1L8 GRIN3A AMY1C TMEM164 HEMK2 OR52J3 DSCAML1 C19orf25 FOS MTHFD2 CMKLR1 KRT27 IL25 CLEC2A OR1A2 VDAC2 TSPO2 CCDC73 AQR THSD1 TOP2A LETMD1 SLC4A7 CAPS2 IFNGR2 GLUD2 MAP4 SLC24A3 MMP13 IFITM5 EBF2 EPHX1 SSR1 CPT1A MMP17 FABP4 DCAF12L2 SLC7A11 PKD1L2 TBC1D21 GPR82 CYP2F1 CYP2C19 GGT1 FGF4 NKRF GIPC3 PABPC1L2A PYGM SOFU1 ARHGEF2 EGR1 RBMS1 THSD4 BOLA1 RPL10L FHL3 CNTN1 SAG AHI1 IQSEC3 CTNNBL1 MGAT3 MRGPRD OR13D1 PRDM9 ABCC9 DHX9 FABP6 GPS2 KCNA10 TRARG1 ZNF808 ATP6V1G1 BEND2 PPP1R3C BCAT2 UGT1A7 ABLIM2 CD320 TRPV6 KRTAP19-4 CRYBG2 MAGEC2 GLP1R LINGO2 ZFX N4BP2L2 ZFP14 SERPINB11 TCL1B KCNJ2 GAB1 CDK5R1 MYLK3 TASL EIF3C GPR63 URM1 SLC25A10 APOBEC3A RIOX2 MED24 GCNT2 SELPLG TIMP3 OR10G3 BTNL8 WDR93 NPAP1 PPP1R15A C4BPA FTMT AIM2 ALDH3B2 SHF TNXB FBXO44 PRSS1 ADAM18 MRPL58 OFD1 SERPINA10 OR1J1 PIDD1 SH3PXD2B WDR19 OR8B8 CLU FLACC1 OR8U3 OR9A4 PLEK2 AMMECR1 PTPRCAP TALDO1 RSBN1 PCIF1 EIF3M TGM4 HBG1 EDNRA CD99 OR51G2 ABHD16B KRTAP10-10 OR4D9 DDIT4L SURF6 F11 PRDX5 DCHS2 SIGLEC12 CPXM2 RPSA PPIF C16orf82 CYP1A2 DAZAP2 MRPS28 CHMP4B ECEL1 NLRP2 HTR3A SERTAD1 FSHB GPR173 SYCE1 GHR PDE3A PIP5K1C LCN1 ELAPOR2 SLC2A7 SSX3 CCDC63 OR13C3 LRBA SUV39H1 SLC37A2 CCDC80 TXNDC15 CD1B IL23A AK3 TJP1 TFG SLC25A53 OSBPL5 TRIM58 RBBP7 CTRB2 CST7 PLCH2 GANAB WNK2 CLEC3A DMBT1 ACVRL1 PDRG1 KRTAP26-1 TMEM244 KDM1A MCTP2 ZBTB7B AQP12A XAGE2 MYL1 RNASE10 CLIC3 ACOT13 OR5C1 CHML DYNLT4 SLC25A3 OR51I2 BCL9L OR1F1 PRG2 AMY1B IL36B NUCLEOLIN PRKAG3 LRP11 MAP2K5 HTR3C DNAH5 OR11L1 ZNF8 MAGEB6 CDC42EP2 CYP21A2 CEACAM5 HRH3 OR7A17 CSTF2 LY9 KCNAB1 PLEKHA1 CETN1 SCN1B LIPT1 TRIM65 PID1 ASB4 R3HDM1 CRYBG3 OR1S1 ATP4A PRSS2 IL22RA1 FAM9A ECHS1 ALDH1L1 ABLIM1 OR9G4 GRM4 PCNX2 POLR2G CD200 OR1C1 SSX5 SEMA4B LYRM7 ANKLE1 DEPP1 SLC61A1 SLC43A1 KMT2C ADAMTS12 DENND3 NDUFB7 CSF1R DTYMK PPP6R3 RNASE8 KLHL22 ERCC3 ZFYVE28 SMARCC1 TDP2 GBA3 ATP8A2 TRPC7 PXT1 EEF2K USF2 GEMIN8 CCDC42 MRM1 ALG14 CTSW CASK SLC29A4 SULF1 MGAM GRIK4 TPPP H1-5 AMY1A MPLKIP XKR5 TLR1 PAGE4 RPL3 GJC2 OR6K3 OR4D6 TRPC3 SERINC5 CHD5 ICA1L IL1RN DPRX RPS7 OOSP2 TMEM40 SMOC1 STAG2 CAMK1 PAPPA2 KRT14 ZP2 OR1Q1 DNAI2 SLC35C1 INHBB DHDH PNKD ARSF POP4 GNPDA2 BOLL HAT1 ABCC2 PRAMEF25 OR52H1 TFCP2L1 MAGEB2 RAMAC STYK1 SPATS1 NPLOC4 RPLP2 CHST15 KRT34 COG3 BRCA1 LRRC43 APLNR KRTAP19-3 ANKRD40 RUFY2 KRT33A SYN3 CCDC54 MAP2 TNIP3 IARS1 GTPBP6 TAAR5 RNF24 CCM2 C12orf43 MTERF4 KRT16 SEPHS2 UAP1L1 CST4 MTAP LAD1 MTUS2 LUC7L2 HINT1 DMD ATP5MJ SPAG11A SMG1 ALKBH5 BRD3 SLC35F6 S100A12 SUGCT MEI1 SPRTN SLC9A7 PAOX TAFA1 DEFA3 CD300E PLEKHA4 SLC44A4 STUM PARVG RAI2 KPNA1 HTATIP2 PYCR3 A2M KRTAP24-1 MLF2 KRT37 B4GALT3 REN
Column: 12864_2014_6396_MOESM25_ESM.xls-promoters_and_genes-symbol
Caption: Additional files 14, 15, 16, 17, 18, 19, 20, 21, 22, 23, 24 and **25**  Additional file 25: List of promoters and associated genes that have DNA methylation in fNSCs but not any type of BTSC (unique to fNSCs). (XLS 122 KB)

Genes (1325): ZSCAN32 PI4K2B ACTL8 H2AX SLC36A1 ERICH1 LRRC45 IL36B SLC25A2 CLDN2 OR10AD1 SIM1 JADE1 TRIM44 LYPLA1 TDRD7 SH3BP2 PCDHA4 PLCB2 IKZF3 ZNF43 SEMA6A FABP5 IMPDH1 HOXD8 CNR2 CLRN1 FSTL1 LITAF RGS20 RCOR2 ORC5 TLR1 MRPL50 SLC45A2 FRG1 SPICE1 OR6B2 MAGEB10 PCDHB6 CUL2 VLDLR NDUFA12 PCDHA10 PLCG1 UTS2B DPM1 QTGAL MYO18B PCDHB13 ZNF607 CASP4 APOL2 SAGE1 GSE1 FOXG1 MORC4 PCDHB10 DNAJB13 ILDR2 ALDH1L2 NUDT22 NTSR1 WASHC1 KRTAP10-10 ZNF208 PCDHGA7 CHST12 CCDC92 KIF5C ZNF174 DHRS4 PSG9 DNAH9 DEFB134 THAP4 PDCD7 CSF2RA UGT1A5 SRRM4 ZIC4 SLC5A8 MLNR NSMCE4A FANCG ZNF248 CDH4 DNAJC1 PCDHGA3 BTNL8 UPK1B ASIC5 ZNF347 CYP2E1 UBALD1 PRSS3 LKAAEAR1 ZFP28 RGL1 ZNF596 YWHAQ ZNF93 PCDHB12 LY6H AKAP6 CEP70 PFN4 KLHL7 PRKCZ LAYN NRIP3 PCDHA3 SLC38A3 TRIM38 PCDHGA5 NAXD KIRREL3 NEUROG1 SIRPB1 FAM110A TDP2 SULT1C3 RASL11B SLC41A3 ZNF677 ZCCHC12 MLC1 HOXC5 CCND1 CHML RFX7 BCL7A HYAL4 ZNF776 ZFP90 TIMP1 GGH ERCC6L2 TYMS KCNK4 COL4A4 ARSD KCNMB3 GAS1 YTHDF2 SLC66A2 PTPRH YPEL3 FAM9B ZNF221 BAD SFT2D2 CLEC4M H1-0 GALNT2 CCDC87 VN1R1 DACT2 DEK S100A7A OTX2 B4GALNT2 CD5 SYDE1 IRAK1 ZNF329 ZFP30 MAP3K7CL DNM1 PUM2 KRTAP12-2 ATP13A4 PCDHA7 ITIH5 FOXL2 OPN3 RAD21 ZNF260 ASXL2 RUNDC3A ZNF20 MAFF RARRES1 MPP1 IFT88 SSH3 LYVE1 ZNF22 MSRB2 PCDHGB7 MAMLD1 CD55 SCN5A EIF1 RBPJ PCDHGB2 SMYD2 MME ADGRA3 ZNF23 CIB3 CHRFAM7A BPIFB2 CMTM3 ZNF490 TRPT1 FOCAD BCL11A CD6 IL21R CEP43 KCNK10 CWC25 ZNF706 SELP ADCY4 GATA6 BDNF ZNF34 CYP27A1 ZNF615 ZNF354C ALDH3B1 ANXA11 SLC15A1 TAL1 AUH CYB5A SLC44A3 GLRA1 PCDHGA12 SPATA31H1 C17orf78 GABRA5 PCDHGB5 ZNF772 SFT2D3 SACK1A SRI KRTAP5-10 ID2 NEK8 HLF NCOA1 PCMTD1 GIMAP1 NDUFS5 CNGA3 LEP PDGFRL EFCAB13 TXNRD2 MORC2 SF1 RPH3AL POU3F4 CDY1 RCOR1 APOL3 AADAC PTK2 PXK MTRF1 MAGED4B TEX9 BBS9 HOXA9 ZMYM6 PAK5 F8A3 SEC14L1 PGBD3 OR3A3 LMX1B ADAMTS7 OXA1L PCDHGA10 FUT7 BRD1 FGFBP2 LPAR6 NFKBIE RAPH1 TEX10 CNMD CDYL CDIP1 RPP30 GOLGA3 HSD17B4 BDKRB1 COX10 FOXN3 RNF168 OR1L4 KRTAP5-9 TIMP3 CCDC190 ZNF133 GIMAP5 FGF1 NDUFAF2 PCDHA12 TBKBP1 ZNF337 TMPRSS12 NCAPG2 UNC93B1 FASTK KCTD13 ABCA5 PCDHB11 ZNF599 ERI2 CCNC ZNFX1 HIVEP1 NHLRC2 ARFGAP2 ACP1 PCDHGC3 ZNF454 ALKAL1 EXO5 ZNF85 MSRA RPIA HCFC1 OR1D2 PLET1 DPP4 NME6 IGFALS LCE3E LIMD2 OR2L8 EN2 PHOSPHO2 ZNF671 CCN6 PRKAR1B ST6GALNAC1 TP53RK WNT9A RFX5 ZNF28 LSS ZNF528 INSM1 BBOX1 SH3BP5 DUSP22 CHST11 ZNF345 KDELR2 SOX1 ZFYVE9 MRPS33 LAMA5 TBX3 RPL39L C9orf72 AQP10 ABCA2 POLE HTR5A SALL1 ACACB ESR1 USP46 TBX2 KDSR DNAJC12 CCS ZNF268 EDNRB P4HA3 BRF1 CHRNG FCN1 ADAM20 GPC4 CLASP1 KLHL3 DEFA6 SMARCA1 KYAT3 CHCHD6 FLNA PRKCH TYMP ZNF418 CCL4L1 LRRC34 CIZ1 MAPT ATXN7L1 PCDHA2 SERHL2 PDGFB ZSCAN18 HACD2 ITPKB STK33 C11orf68 SLC52A3 ST3GAL5 SYT13 MEF2A LAMA1 M6PR IL2RB DEFB128 PCDHA6 PRKN PCDHGB4 SRC FEM1C CCDC91 EFCAB11 ZNF274 HMGA1 TMEM205 LYNX1 CHST15 HSPA2 UBASH3A EPHX4 SAMD13 PCDHB7 CMTM8 WRNIP1 DICER1 ST3GAL4 KRTAP10-4 PIK3R1 RASA3 BANF2 CST11 CCDC117 SLCO2B1 CFDP1 NRAP GTF2E1 SYN3 RTCA XYLB SYTL5 KRTAP5-7 ZNF649 ZNF229 TLE4 OSGIN2 RIMS4 EIF3L KTN1 KHK PTCHD1 RABL3 CCL13 KIAA1586 PPP1R2C ZNF664 TEDC1 FAM89A ZNF432 HSD17B12 PLAA EEF1A1 KCNIP1 KLF6 SHE CEP112 PITX2 DEPDC1 PEG10 C19orf18 OSBPL8 ZNF141 CMKLR2 ZNF146 ITGB1 ZNF322 RESF1 ZNF10 DISC1 TNRC6C TENT5D KRTAP10-7 UBTF BARD1 XCR1 DUSP14 SLC25A36 CAPZA3 ZNF445 CAND1 PGCKA1 SLC25A24 ACSM3 REPS2 MAEA KCNT2 TAS2R20 DNAJC5 SSUH2 PDCD1 SLC2A10 DHRS4L2 MEST MAP4K5 TADA2A KRT25 OBP2B C1GALT1 MEMO1 MAGEC3 KCNQ1 C10orf53 RTN1 EIF2AK3 SOX30 RGS19 VEGFB SUV39H2 ZNF285 CFAP263 GNG5 PCDHB16 AGGF1 CDCP1 ZNF256 GUCY2D PCDHB4 IL36RN TRIM67 LSM14B C1orf52 EI24 ALKBH5 MFAP3L PLSCR4 FTMT ZNF571 JPH3 ST8SIA6 PCDHA5 JAKMIP1 SKA1 AMOTL1 MOCS3 PCDHB2 PSEN2 RTL6 WDR59 ZFP69B DNAJC4 CERS5 MEGF10 PGBD5 PXMP2 PCDHGA6 RNF113B DUOX1 SRD5A3 SESTD1 CYP2J2 TCTN3 LGI2 ZNF658 F8A1 ATG4B KRTAP10-5 STOX2 TMUB1 CTHRC1 DEAF1 SHOX2 PIK3R5 WNT10B LRPAP1 YY1 ZNF567 TP53I13 ZNF761 CFHR4 OR10H4 FLYWCH2 SUSD4 BCR CPM KCNA3 FAM76A MCHR2 ZNF426 IFIT2 AKR7A3 BAAT H1-7 TLR6 NXF2 CCR7 MATN3 ZMYM2 LSR ZNF441 KAT6A ZNF177 MAFA RANBP17 ODC1 CFAP43 TOX2 ZCWPW2 PIGZ AGT SLC9A7 KRTAP10-11 TMEM45B ZNF451 BOLL GGCT TGFBR1 RIMBP3B PDE4B SLC13A5 JAG2 ZNF112 TACC2 PICALM FAAH LRP2BP RRAS2 ZNF667 TAS2R14 NPVF SPATA31A1 PLEKHN1 SERPINA6 PACRG NUDT11 TFF2 GSTM5 SKOR1 CASP1 AHDC1 NEUROD1 SLAMF7 KLHL25 PSMD11 PRKCI ZNF512 LRRC71 LRCH1 PTPRA RPL34 PCDHB8 KDM3A KRABD3 OPRL1 KLRC1 TRAF6 ZNRD2 CSPG5 ZNF132 ASS1 RHOXF2 EFNB2 FNDC3A UTS2R PAPOLB USF1 TMEM187 BARHL2 KLKB1 C21orf58 TAS2R19 SDR42E1 MXRA7 CLIC5 MGAT4C BEND2 OR2AT4 PRR23E CNDP2 GNRH2 PROM1 LCE1F POU3F3 TMEM176B ERC1 TNS1 STH HEXD CALCB CACHD1 RIMBP2 CHD5 PRSS54 CCDC15 CREM ZNF676 CPA1 OAS1 ANKRD34B CLEC10A RAB34 FGD3 NXPE2 TAS2R41 ZNF502 MNS1 TMEM176A SLCO1A2 FGF2 INTS6 KDF1 PAGE2 RSRC1 POMK MACROD2 PCDHAC2 ZNF605 ERCC8 LCN6 GALR1 KRTAP10-12 COL4A3 TESMIN ZNF233 LRRTM3 RARRES2 USP40 CDK5R1 TPMT HTRA2 PCDHGA4 TOLLIP TNS3 SIGLEC5 CUX1 DCAF17 CDK10 ZNF559 NFYC IL17D DYNLT3 GPR82 SLC22A16 CLOCK ATG9B ITPRID1 ZSCAN5A FAM89B ABCG1 C20orf141 CARD11 C3orf22 AGAP1 RGS22 ACMSD B3GALT5 FAM135B ENOSF1 CSF2RB NTRK2 UTP14C RPL23A BTAF1 ZNF540 RTP1 PLA2R1 PCDHGC5 MFF PDE7A PHOX2B ZNF471 ZNF404 CCNT2 MPZL1 ABCC11 GSDME TTC3 TAF7 KSR2 KRTAP10-6 ZNF572 DOK6 SPATA19 SYN1 AXIN2 AK7 EMP2 XPNPEP1 ZSCAN29 PCDH19 KCNH8 DLGAP1 TMEM132D ORC4 ZNF678 CTNNA3 KLHL13 MTMR1 B3GAT1 ZNF616 KDM3B ADAMTSL3 EXOSC7 RBM33 KIF12 SENP5 OTUD6A TATDN2 PTPDC1 FAM8A1 RB1CC1 LRRC38 FGFRL1 NNAT TNFRSF8 CDC26 GBX2 BPIFA2 B3GNT2 PPARA LIMS2 PLAAT5 IL1R1 ZFP69 FAM174A RAB27A DEFB118 MMEL1 TRPM3 DUOXA1 ELK1 ZNF300 NOS3 TAS2R31 GCAT TJP1 ACOT13 ZNF140 SCRIB PTDSS2 PCDHA1 ZBP1 CDIN1 ZNF691 ZNF793 ZNF577 FBXL3 ZFAT PPDPF HEBP1 ZBTB17 PRAMEF10 JUN ZNF684 EPO TMPRSS5 ZNF239 RPS6KA6 PLEKHA5 KLHL27 ZNF660 MYBPC3 LIPA ZNF582 KRTAP1-3 ZNF83 TSGA13 PPIG ITGA2 NDUFA8 PARP12 ICA1 ZNF439 DMBX1 PFKP ZNF32 RYR3 WASF3 ZNF718 GSTA5 MYL10 RIC1 KIFAP3 CYP2C19 INF2 TMEM80 UGDH CRIP1 ZNF560 ZNF470 PDE6B TIGD7 CDY1B PRSS38 MVB12B DHX57 XYLT2 AP2A2 USP44 MAPK10 NPSR1 SCMH1 PI4KA ANOS1 TTI1 SFTPD CDT1 SPOCK1 HSFY1 RAPGEF1 TRIM25 SCCPDH PAGE3 GSDMC PRDM2 SLC2A9 NAV2 PDIA2 FAM184A NLRP8 SERPINA9 ZNF606 TRIM71 NKTR ATP9B SLC22A12 UGT8 UBE3A CYP46A1 ULBP1 NIPA1 UGT1A7 IRAK3 GNAL CFAP61 KRTAP10-8 GIMAP2 ATF7IP OR4K17 ZNF566 ZNF624 BANK1 CCDC93 FAM174B CELF2 RAB4A CEP170 CTDSP2 ZNF253 TAS2R50 FTHL17 SNAP91 PCDHGB1 EPB41 SLC2A7 GRM6 H3C10 MYO1B GPAM INHBB DPP10 CCNJ SPESP1 ZNF468 GPR17 XKRX NUDT3 FBXO39 OR5B3 CCDC83 TNK1 TEX101 SEC62 SEMG1 KAT6B PCDHA11 PCDHA13 KIF1A C4orf33 MIEF2 DUOXA2 EIF5A2 PCDHGC4 DDHD1 DRC11 PLEKHS1 NT5C3A ZNF415 SACK1G EGR3 ANKS6 CERCAM GREM1 DPP6 AKR1D1 HHAT ZNF12 TXN EDF1 RGMA ARHGAP28 GPR50 PCDHGA1 HOXB4 PODXL QRICH2 OS9 P2RX2 MAN2A1 ZNF493 IFNA6 KLHL22 CD276 HAUS8 RAP1GAP DNPEP ZNF180 FSHB H4C8 TMEFF1 CLMB LY9 ARC ZNF134 EMD UGT1A3 ZDHHC15 OR2L13 RPS29 KCNMB4 PSD3 MMP23B MTF2 SYCE1 MIF OBSCN HUS1B HAPLN1 ANKRD33 ADAR TUBGCP4 CCNT1 ABO BLK ZBTB21 PASD1 CHD7 ZNF623 TTC12 ADGRE1 SHOC1 NET1 ZNF780B SH3YL1 ZNF501 CERS6 ZPBP2 SUN5 ZC3H11A ADAP2 DMRT2 ARID2 RBP2 ACACA GUCY1B1 GLT6D1 ALDH3B2 DCAF4L2 FGGY ZNF33A ZNF69 ZZZ3 TEX11 CALM3 KRTAP10-3 MAP7D2 PCDHB15 DAP3 DHRS2 MTHFS ZNF611 GNG4 FBN3 SPIRE1 PLCZ1 ZNF491 DACH1 TFAP2A CALN1 ATG16L2 PLCH2 ABCA10 CLN6 RFLNA OR1B1 ERLIN1 TEKT4 PTPRG KYAT1 ZNF189 THNSL2 ZNF75A PCDHB5 PLD1 GOLGA2 OR10H3 BMP4 NOX5 ZNF124 ZNF669 DLL1 RAPGEF4 HSD3B1 PCDHB14 APOL6 TRIM48 TMEM174 RPS6KA5 DDX27 ZNF264 SLC16A14 JADE3 ADAM18 HHEX PIGG LONP2 GORASP2 NGEF COX8C ADCY1 ERAS GRM4 SEPHS1 SLC7A10 MAP3K11 AGRN SLC5A9 ENTREP1 TMEM184B PCDH7 GPR137 RNGTT CFAP107 TAS2R39 CATSPER2 ZNF544 FANK1 MIA2 HOXB3 PM20D1 ZNF613 IL22RA2 NRBP2 NLRP5 BTBD6 KRTAP10-9 NPTX1 RIC3 TEPSIN AKR1C3 SEC22A CA10 GINS1 ZNF2 RNF122 MNDA ZNF708 PCDHB9 CTLA4 CYSLTR2 HDLBP CDA KIF25 GMDS ZFP42 RIPOR2 IFT27 SLC37A1 IFT54 ZNF500 CIMAP1B PPP1R1B NSFL1C ANP32D ASTN2 BUD13 PCDHGA11 PCDHGB3 OTOA ADGRL3 SLC35F3 SLC67A1 NELL2 HIVEP3 MORN5 CYBRD1 KIAA1143 FOXE1 CANT1 ASCL1 SLC22A1 RASSF8 SAMD9 CD7 ZNF8 S100B KCNB2 ZNF555 ZNF350 STK31 PKNOX1 TAS2R4 SMC1B RTL5 TNFRSF11A PLCE1 OPN1SW HTR2C EEPD1 SETD9 GINS3 KNDC1 GPR157 BOK RDH16 ZNF610 PLN SCRN1 REEP1 ZNF71 ADA TCHHL1 PCDHB3 SEMA7A CARHSP1 SPARCL1 MRPS26 SSTR1 CEP170B TSBP1 DNAH10 AGPAT3 ANKRD54 HDC ZNF117 ARHGAP32 CMIP DTWD1 SLC25A40 RDH14 ARB2A MRNIP SUMO3 TMEM14C SLC38A4 KRTAP12-4 TDP1 EIF4E NKX6-1 AKR7L ARHGAP8 WNT7B BIVM HPCAL1 ZNF813 LACTB ERCC6 TLCD1 REV3L PCDHGA9 F13B AMN TTBK1 ZNF614 PCDHGA2 EYA2 TDRD10 KRTAP10-1 PCDHGB6 SHMT1 CYP17A1 UCP1 FBXL4 TMEM219 PCDHA8 ZNF225 ZAP70 FERMT3 TAS2R46 KCNS1 TAF4 MARCKSL1 SPATA31A7 LGR5 LRRC3 PHLDB2 SLC35G5 KCNG2 ESR2 FAM181A C6orf62 TDRD3 FGD1 HDAC4 CALY ARHGDIG RAB28 RIMS3 TDRP MRGPRD CCM2 ZFP37 KLF8 RCAN1 PCDHGA8 SLC9A4 IPCEF1 OR3A1 ZNF747
Column: 12864_2014_6396_MOESM4_ESM.xls-promoters_and_genes-symbol
Caption: promoters for each mark that are present in every BTSC (Additional files 2, 3, **4**)  Additional file 4: List of promoters and associated genes that have a H3K9me3 peak in all four BTSC types (CORE set). (XLS 222 KB)

Genes (660): LMO4 OPN3 CCDC83 KCNG2 LONP2 KDM3A RFX5 FBXL3 CTNNB1 TATDN2 MXRA7 CYTH3 GINS3 CCAR2 CCNC ZNF772 VMA22 KCNJ10 RNGTT CSTB IQCE KLHL28 ELAVL2 GABRA5 PNPLA7 ZNF677 GMFG CUX1 FZD6 FAHD1 MFF DYNLL2 CFAP20 MTHFS TDP2 PHOSPHO1 RNF168 ATG4B TDP1 ASB7 ZNF613 ZNF599 DCUN1D1 WEE1 FAM131B FGFRL1 CLDN6 CDA RTN4 OXSM ZNF141 ZFTRAF1 ZNF324 C11orf68 SAMD9 EXO5 GALR1 SEMA6A MECOM HYAL1 USF1 GAS6 MEX3C ZNF350 MEIS2 STYX POU2F1 AGGF1 NRARP PCDHGA5 ZNF268 CDKL5 GPR137 ZBTB7A SH3BGR ZSCAN18 RFC1 HCFC1R1 ACAD11 RGMA TNFRSF12A ZNF528 ZNF776 BAALC ZNF134 MAGED4B ARB2A ABCG4 NDUFA8 DIP2B CTNNA1 MSANTD3 WDR45B KCNS2 USP6 SYDE1 CCNE1 TYMS CSNK2A2 C2orf68 TNS1 TGFB1 DMAC2L EIF4E PXK ZNF493 CTU1 FAM151B CERS5 ETV4 ZIC4 HPDL RAB11FIP3 ZNF439 ZNF614 VARS2 BAD ADGRG6 MEST ZNF260 DNMT1 PCDHB8 ATG16L1 NDUFS4 MRPL54 TEX10 USP44 ZNF256 SORL1 ZNF10 RASEF BRI3 ZNF582 BCORL1 NDC1 FAM3A SYTL2 AMN1 GTF3C2 KLF2 CBX6 PPP4R1 KLHL7 TFEB SUMO3 ZMYM6 DNASE2 TRAM2 ZNF415 PPP1R3B DPM1 MTCH2 KIAA1143 TAF7 TCEA1 LACTB ATP8B3 FERMT3 FIGN ADAR ALDH1L2 TEX9 PPARD CALM3 LLPH ZNF615 MGLL CAMK2N1 NR2F1 NHLRC2 TRPT1 TIGD7 EML3 ZNF180 WNT4 B4GALNT4 RBPJ PLCG2 KLHL27 TRIM25 PPIG NME6 TRAK1 ZNF606 ZFP1 FBXL4 SDF2 MDGA1 GNG5 ZBTB20 CYP1B1 KLHL5 LIX1L PEG10 ZNF69 LRRC8B RIMS4 KRABD3 VEGFB PCDHB5 RFXAP ZNF441 H4C8 S100B TDRD7 GNG2 ZNF671 CEP72 MVB12B AKAP12 PPM1B REEP1 SEC22A HHEX SPTBN4 USP39 AGTPBP1 RBM33 CYP2J2 TRIM4 ZNF432 C1orf52 HAGH REV3L KNDC1 CHRNA4 TP53RK KMT2E SLC25A2 THAP4 ZNF274 CANT1 CTCFL KIFC2 PAIP1 ZNF780A ZNF747 PCDHB16 PLSCR4 KLF6 MMP24 LIPA PAWR ZNF567 RILPL1 DNMT3A RS1 STX17 SNRPB2 DCAF17 PRKAA2 PGBD5 TUBGCP4 LIMD2 ACSM3 ABCC10 FKBP2 PALM HIVEP3 HCFC1 PDZD4 SPATA6 KCNK4 SRSF9 SERP2 PHOSPHO2 ARHGAP19 SEC62 EFCAB13 MICALL1 PTPDC1 PRDM2 HES4 MEAF6 LRRC56 NXPH1 PELI1 FNDC3A FAM50A ZNF566 RGL1 SLC30A7 SLC15A1 HSD17B12 ZDHHC15 SCN3B ZNF416 ZBTB16 FOXL2 NCK1 DNAJC3 TBL1X SNAP91 GCSH MLC1 ZNF669 ANAPC10 RSPH4A LRRC3 ZNF596 WDHD1 ITPRIPL2 ZSCAN32 ZNF225 NFATC1 LSS ZNF2 KCNH8 MAP3K14 OLFML2B FGF14 NUDT11 ZSCAN5A PREX1 ABCG1 KCNE4 DRC10 CKAP4 DEK IDH3G ANKRD34A ZFP69B XPNPEP1 ZNF347 HSD17B4 ARHGEF17 MSL2 TRAF6 METTL22 RPS6KC1 SCCPDH BDKRB1 COX10 RTP1 MACROD2 ZNF232 SDK1 ERI2 MOCS3 XPO7 SP4 IFIT2 RPL39L TRPM3 GALNS ERCC6L2 DDX27 MLLT1 TAF5L MNS1 NDUFA12 AKAP10 EYA2 ROM1 SETD9 NT5C3A CAMK2G ORC5 MYNN ESRP2 MORC2 CDH23 CPT1C KLHL3 TACC2 ARHGAP31 RAB4A UGDH KCNMB4 MAN2A1 ZNF239 CELF6 PHOX2A MEGF10 ZNF649 PFN2 UBXN4 TMEM14C STEAP3 TOMM70 TLE4 RAB28 CTHRC1 LRBA RIPK2 CLIC5 HOXA3 OXSR1 AVPR1A GORASP2 GNG10 NXPH3 BRI3BP MPP1 CADM2 IDE MAP3K10 FBXO21 KLF16 JUN FGF12 PDE7A CCDC112 UBA5 BBS5 MYO5C TIMP1 MRPL36 RHOA FAM184A TRIM71 GMDS LPAR1 CDH4 SMARCA4 TCF12 RAB40B RSL24D1 TMEM205 CMTR2 ZNF133 NELL2 CCDC87 CUL3 ZFP28 LRIF1 TPCN1 LRP3 ERG MSRA CACNB3 STPG2 HACD2 UAP1L1 ZNF793 ZNF221 ERRFI1 GATA4 AGPAT5 GOLGA5 JAK2 CHD4 CHSY1 EI24 C8orf58 UBE2E1 KRTAP1-3 ZNF559 NPHP3 MTMR1 CFAP43 SDR42E1 CCDC149 GOLGA7 DNAJC4 MKNK2 ASTN2 GPAM COMMD10 ACTG1 NUDT22 IFT27 ZNF610 CTCF PPP3R1 BTAF1 GAPDH SNCB SAMD4B ZNF174 NCAPG2 LPAR6 SUV39H1 SLC25A40 ARPC5L SHTN1 LRRC38 ZNF418 RAD21 MRNIP NUP58 TLE5 COQ9 EZR DBNDD2 ZFP69 LRRC34 CGGBP1 FBXO34 CFAP184 FBXO24 ZNF319 ZNF572 DHX57 ZMYM1 MARK3 TTI1 UBE2E2 NR3C1 WHRN DYNLL1 EFCAB11 HEXD SPICE1 MAP3K9 CIAPIN1 TMEM218 MED26 CMTM3 TLR1 SYT11 ZNFX1 ZFP37 SNCAIP COX7C ZNF501 USP33 ZNF8 ZNF426 ZFP30 ADIPOR2 LMTK2 DMBX1 IRX3 MORN5 ZNF300 CYBRD1 ZNF20 PIGG HHAT ZNF577 YEATS2 MAEA ZNF337 EFCAB14 ADA ZNF329 CCNT1 PCDHB3 GOLM2 MRPS33 HES3 SSR4 DHX37 PCDHB9 MSX1 TOX2 GPC3 HMGB1 BACH1 DLGAP5 SSTR4 ZNF264 EXTL2 FHIP2A MYO18A RAB27A ZNF140 GPD1L DAP3 KIF13A UBLCP1 TMEM187 NGLY1 NACC1 UBE2S AGO2 GON4L TRAP1 CCND1 MEMO1 TRIM44 ZNF75A PTPRG TMOD3 SMO ZNF132 MRPL41 ATXN1 LYVE1 SMIM15 HMG20A CCNY PCDHB12 TAF4 MAP4K5 ABR ARF6 SYBU EPHX4 ADRA2A RPIA ZSCAN29 CPNE5 LDAF1 IFRD2 TMEM200B CHML ZNF71 IMPDH1 SFT2D2 CHCHD6 ARL4A ZNF14 KIF1A TRAPPC2L ZNF181 PCDHB14 ABCE1 B3GAT3 PLEKHA5 DOK2 INSM1 LCA5L ZIK1 CARD6 ARSJ PLEKHH2 ZCCHC14 THOC6 ARIH1 VAPB POLR3GL NTRK2 CNOT6 HMGN1 ZNF44 IGFBP3 R3HCC1L ZNF93 BRD1 ACOT13 TMEM248 IRAK1BP1 GBE1 WDR4 FBXO33 PFKP DLG2 RNH1 PTOV1 SOCS4 ZNF512 M6PR GNG4 IGF2BP2 GSX1 ZNF546 TAOK1 ETNPPL CCS ABCC11 SYN1 AXIN1 GAS1 ATP11B OTX2 LMO2 HUNK AKAP17A
Column: 12864_2014_6396_MOESM36_ESM.xls-promoters_and_genes-symbol
Caption: for details in a single promoter. Detailed lists are presented in Additional files 35, **36**  Additional file 36: List of bivalent promoters and associated genes (H3K4me3+/H3K9me3+) in B12 cells. (XLS 100 KB)

Paper: PMC4155105 (part 3 of 8)
